Gene lists read by software from the paper's tables and supplementary files (Rummagene). Names were converted to human gene symbols, whatever the organism studied; row order is not kept.

Genes (5): CCL2, IL10, IL15, IL17A, IL6
Column: v1.xml-Table_2-Unnamed_0

Paper: PMC7619553
